Gene lists read by software from the paper's tables and supplementary files (Rummagene). Names were converted to human gene symbols, whatever the organism studied; row order is not kept.

Genes (20): CCR5, EPSTI1, GBP2, GBP5, IL2RA, IL2RB, LGALS1, LGALS3, NINJ2, PTTG1, S100A10, S100A4, SDC4, SHMT2, SLAMF1, TFRC, TNFRSF18, TP53INP1, TRAF1, TRIB1
Column: Table2.XLSX-Sheet1-Gene
Caption: Click here for additional data file

Genes (100): AIF1, ARHGAP15, C1QA, C1QB, CCL5, CCR1, CCR2, CCR7, CD163, CD2, CD3D, CD48, CD53, CD74, CORO1A, CSF2RB, CXCL10, CXCL11, CXCL9, DOCK2, FCER1G, FGL2, GBP1, GMFG, GZMA, GZMK, HCK, HCLS1, HFE, HLA-A, HLA-B, HLA-C, HLA-DMA, HLA-DMB, HLA-DOA, HLA-DOB, HLA-DPA1, HLA-DPB1, HLA-DQA1, HLA-DQA2, HLA-DQB1, HLA-DQB2, HLA-DRA, HLA-DRB1, HLA-DRB3, HLA-DRB4, HLA-DRB5, HLA-E, HLA-F, HLA-G, IFI30, IFI44, IFI44L, IFIT1, IFIT3, IGDCC3, IGSF1, IGSF11, IGSF21, IGSF22, IGSF5, IGSF6, IGSF8, IL10RA, IL2RG, IL7R, INPP5D, IRF8, ISLR2, ITGB2, KLRK1, LAIR1, LAPTM5, LCK, LST1, MNDA, MS4A4A, MS4A6A, MX1, OAS1, OAS2, OAS3, PIK3CD, PTPRC, RAC2, RNASE6, RSAD2, SAMSN1, SELL, SELPLG, SH2D1A, SLA, SLAMF1, SLC7A7, SLCO2B1, STAT1, STAT4, TAP1, TFEC, TYROBP
Column: Table1.XLSX-Sheet1-Genes
Caption: Click here for additional data file

Paper: PMC9344576
